Paper: PMC9823756
Gene lists read by software from the paper's tables and supplementary files (Rummagene). Names were converted to human gene symbols, whatever the organism studied; row order is not kept.

Column: polymers-15-00236.nxml--Group
Caption: for group G4. Fracture resistance data registered for each group can be observed in **Table 2**  Fracture load (N) of different groupsG1G2G3G4G5G6G7G8G9
Genes (6): BAG6, C6orf47, CLIC1, GPANK1, MSH5, PRB3
